Paper: PMC6204172
Source: Rummagene, which extracts columns of genes from supplementary tables. Genes are given as human symbols even where the study used another organism, and not in the table's order.

Column: MI2018-2320640.nxml--miRNAs
Caption: The top five predicted target genes of hsa-miR-127-3p, hsa-miR-493-5p, or hsa-miR-409-3p are listed in **Table 3**  Top 5 predicted target geneshsa-miR-127-3pKIF3BITGA6BCAS3MTSS1Lhsa-miR-493-5pMYCBP2TCF7L2UBE2V2HIPK1hsa-miR-409-3pUBE2D2KANSL1MTF2ELF2
Genes (12): KANSL1, UBE2V2, KIF3B, MTF2, MTSS2, HIPK1, MYCBP2, UBE2D2, ELF2, ITGA6, BCAS3, TCF7L2
